Paper: PMC7386301
Gene lists read by software from the paper's tables and supplementary files (Rummagene). Names were converted to human gene symbols, whatever the organism studied; row order is not kept.

Column: fcell-08-00661.nxml--Gene_symbol
Caption: examples of inducible feedback regulators highlighted in analysis of the sheep time course. In **Table 2**  Genes that show divergent regulation between large animals and rodentsADGRE1CD163CLEC4EC1QA, C1QB, C1QCCPMCTSKENPP1MARCOMMP9POU2F2PTX3SCINTNFAIP6VSIG4
Genes (13): ADGRE1 CD163 CLEC4E CPM CTSK ENPP1 MARCO MMP9 POU2F2 PTX3 SCIN TNFAIP6 VSIG4

Column: Table_8.xlsx-Supplementary_Table_S8-Supplementary_Table_S8_Transcription_factor_expression_in_mammalian_BMDM_after_LPS_stimulation
Caption: were expressed in all 9 species at >10 TPM in at least one sample (**Supplementary Table S8**)  Click here for additional data file
Genes (421): ADNP ADNP2 AEBP1 AEBP2 AHCTF1 AHR AHRR AKAP8 AKAP8L AKNA ALX1 ANKZF1 ARHGAP35 ARID2 ARID3A ARID3B ARID5A ARID5B ARNT ASH1L ATF1 ATF2 ATF3 ATF4 ATF6 ATF6B ATF7 ATMIN ATOH8 BACH1 BARX2 BATF BATF2 BATF3 BAZ2A BAZ2B BBX BCL6 BHLHE40 BHLHE41 BMAL1 BNC2 BPTF CAMTA1 CAMTA2 CARF CC2D1A CDC5L CEBPG CEBPZ CENPA CENPB CENPS CENPT CGGBP1 CHCHD3 CIC CLOCK CREB1 CREB3 CREB3L1 CREB3L2 CREB3L3 CREB5 CREBL2 CREBZF CREM CSRNP1 CSRNP2 CTCF CUX1 CXXC1 CXXC5 DBP DDIT3 DEAF1 DMTF1 DNMT1 DNTTIP1 DOT1L DR1 DRAP1 DZIP1 E2F2 E2F3 E2F4 E2F5 E2F6 E2F8 EEA1 EGR1 EGR3 ELF1 ELF2 ELF4 ELK1 ELK3 ELK4 EPAS1 ERF ERG ESRRA ETS1 ETS2 ETV1 ETV3 ETV4 ETV5 ETV6 FBXL19 FIZ1 FLI1 FLYWCH1 FOS FOSL1 FOSL2 FOXJ2 FOXJ3 FOXK2 FOXN2 FOXO1 FOXO3 FOXP1 FOXS1 GABPA GATAD2A GATAD2B GCM1 GFI1 GLIS3 GLMP GLYR1 GMEB1 GMEB2 GPBP1 GPBP1L1 GTF2B GTF2I GTF3A GZF1 HBP1 HDX HES1 HES6 HIF1A HINFP HIVEP1 HIVEP2 HIVEP3 HLX HMBOX1 HMG20A HMG20B HMGA1 HOMEZ HOXA7 HOXB9 HOXC6 HOXC8 HSF1 HSF2 IKZF1 IKZF2 IKZF5 IRF1 IRF2 IRF3 IRF5 IRF7 IRF8 IRF9 IRX3 JAZF1 JDP2 JRKL JUN JUNB KAT7 KCMF1 KDM2A KDM2B KDM5B KIN KLF10 KLF3 KLF4 KLF7 KLF9 KMT2B L3MBTL3 LCOR LCORL LHX2 LIN54 LTF LYL1 MAFB MAFF MAFG MAX MAZ MBD2 MBD3 MBD4 MBD6 MBNL2 MECP2 MEF2A MEF2C MEF2D MEOX2 MGA MITF MKX MLX MLXIP MNT MSC MTERF2 MTERF3 MTERF4 MTF1 MTF2 MXD1 MXD3 MXD4 MXI1 MYBL2 MYC MYNN MYSM1 NACC2 NCOA1 NCOA2 NCOA3 NFAT5 NFATC1 NFATC3 NFE2L1 NFE2L2 NFE2L3 NFIC NFIL3 NFIX NFKB1 NFKB2 NFX1 NFXL1 NFYB NFYC NHLH1 NKRF NPAS2 NR1D2 NR1H2 NR1H3 NR2C1 NR2C2 NR2F6 NR3C1 NR4A2 NR4A3 NR5A1 NRF1 PA2G4 PATZ1 PBX1 PBX3 PCGF2 PHF1 PHF20 PHF21A PIN1 PKNOX1 PLAGL1 PLAGL2 PLSCR1 POGK POU2F2 POU2F3 PPARG PRDM1 PRDM2 PRDM4 PREB PRMT3 PRRX1 PRRX2 PURA PURB RARA RARG RBAK RBCK1 RBSN REL RELA RELB REST RFX5 RLF RORA RREB1 RUNX1 RUNX2 RUNX3 RXRA RXRB SAFB2 SGSM2 SKI SKIL SMAD1 SMAD3 SMAD4 SMAD5 SNAI1 SNAI2 SNAPC2 SNAPC5 SON SP1 SP3 SP5 SPEN SPI1 SPIC SREBF1 SREBF2 SRF STAT1 STAT2 STAT3 STAT4 STAT5B STAT6 TAL1 TBP TBPL1 TBX18 TBX3 TCF12 TCF20 TCF3 TCF4 TCFL5 TEAD1 TEAD2 TEAD3 TEAD4 TEF TERB1 TERF1 TERF2 TET2 TET3 TFCP2 TFDP1 TFDP2 TFE3 TFEB TFEC TGIF1 TGIF2 THAP1 THAP2 THAP3 THAP4 THAP7 THRA THRB THYN1 TIGD2 TMF1 TRPS1 TTF1 TWIST2 UBP1 USF1 USF2 VDR WIZ XBP1 XPA YBX1 YBX3 YY1 ZBED5 ZBTB1 ZBTB11 ZBTB17 ZBTB18 ZBTB21 ZBTB22 ZBTB24 ZBTB25 ZBTB33 ZBTB34 ZBTB37 ZBTB38 ZBTB4 ZBTB41 ZBTB43 ZBTB44 ZBTB45 ZBTB5 ZBTB6 ZBTB7A ZBTB7B ZBTB9 ZC3H8 ZEB1 ZFP1 ZFP62 ZFP90 ZFP91 ZFPM1 ZGPAT ZKSCAN1 ZSCAN26 ZZZ3
